Paper: PMC11006996
Gene lists read by software from the paper's tables and supplementary files (Rummagene). Names were converted to human gene symbols, whatever the organism studied; row order is not kept.

Column: CAS-115-1224-s001.docx-0-Gene_name
Genes (41): ACTA2, ADD2, AGO2, AHCTF1, AIMP2, ALKBH5, APBB2, CAV1, CDK13, CENPA, ECT2, EMILIN1, FBXL7, FOXP1, FOXP2, FTO, GAPDH, GFRA1, GOLGA2, IGFBP5, KNSTRN, MCM2, METTL14, METTL3, MTCH2, NACC1, NEXN, NUF2, PDE5A, PELI1, RARRES2, ROBO1, RTKN2, SERPINE1, SMC4, STIL, UBE2E2, UHRF2, WTAP, ZFPM2, ZWINT
